Paper: PMC9443520
Source: Rummagene, which extracts columns of genes from supplementary tables. Genes are given as human symbols even where the study used another organism, and not in the table's order.

Column: fneur-13-675301.nxml--Unnamed_5
Caption: were identified as risk factors for poor performance in the Stroop Color Test (see **Table 3**)  OR values for SNPs with significant associations with neuropsychological test resultsTMEM106BBMS1MS4A4ASTX6EIF2AK3MOBPAPOEBIN1IL2, IL21GRN
Genes (6): BIN1, BMS1, EIF2AK3, GRN, MS4A4A, TMEM106B
